Paper: PMC5912176
Gene lists read by software from the paper's tables and supplementary files (Rummagene). Names were converted to human gene symbols, whatever the organism studied; row order is not kept.

Column: v1.xml-Table_2-Unnamed_0
Genes (63): ASNS, BCCIP, BMP2, BTG3, BTG4, BUB1, BUB1B, CCNK, CCNT1, CDC123, CDC25C, CDK10, CDK2, CDK5R1, CDK5R2, CDK5RAP3, CDKN1C, CDKN3, CDT1, CITED2, CKS2, DHRS2, DLG1, EIF4G2, EPGN, EREG, ERN1, FANCG, FOXC1, FYRD1, GAS1, HCFC1, HEXIM1, HPGD, HUS1, ING4, KHDRBS1, MAP2K6, MAPK12, MYC, NBN, NEK11, NEK2, NPM2, NUSAP1, PPM1G, PPP1R15A, PRMT5, RUNX3, SERTAD1, SMAD3, TBX3, TGFA, TIMELESS, TMEM8B, TP53, TRIAP1, TTK, UBE2C, UHMK1, UHRF2, XPC, ZW10

Column: v1.xml-Table_3-Unnamed_0
Genes (64): AATF, ACVR1, ACVR1B, BCL2L10, BCL2L2, BCL6, BECN1, BIRC3, BOK, CASP3, CASP9, CBX4, CD74, CDK1, CIDEC, CUL1, CUL3, CYCS, DAP, DAPK1, DAPK2, DEDD, DHCR24, EI24, ERC1, ERN2, FAS, GCLC, HDAC3, HSPB1, IFI16, IFNB1, IL3, IL6, JMY, MAPK8, MOAP1, MPO, MX1, NDUFA13, NF1, NUAK2, NUDT2, PMAIP1, PPP1R13B, PRKCA, PTEN, SAP30BP, SIVA1, SNCA, SOCS2, SON, STK4, TAX1BP1, TGFB2, TNFRSF25, TNFRSF6B, TNFSF12, TP73, TRAF7, UNC13B, UTP11, VCP, ZNF443
